Paper: PMC9344647
Gene lists read by software from the paper's tables and supplementary files (Rummagene). Names were converted to human gene symbols, whatever the organism studied; row order is not kept.

Column: 12920_2022_Article_1323.nxml--Gene_Symbol
Caption: Preprocessed AV-4**5**  Selected AD-related SNPsECHDC3SPI1CELF1MS4A6AMS4A2PICALMFERMT2SLC24A4ADAM10KAT8SCIMPABI3ABCA7PVRL2CD33CASS4APOE
Genes (15): ADAMTS4, BIN1, CD2AP, CLNK, CLU, CR1, ECHDC3, EPHA1, GPR141, HLA-DRB1, INPP5D, NYAP1, PILRA, PTK2B, ZCWPW1

Column: 12920_2022_Article_1323.nxml--Gene_Symbol_1
Caption: Preprocessed AV-4**5**  Selected AD-related SNPsECHDC3SPI1CELF1MS4A6AMS4A2PICALMFERMT2SLC24A4ADAM10KAT8SCIMPABI3ABCA7PVRL2CD33CASS4APOE
Genes (17): ABCA7, ABI3, ADAM10, APOE, CASS4, CD33, CELF1, ECHDC3, FERMT2, KAT8, MS4A2, MS4A6A, NECTIN2, PICALM, SCIMP, SLC24A4, SPI1
